Gene lists read by software from the paper's tables and supplementary files (Rummagene). Names were converted to human gene symbols, whatever the organism studied; row order is not kept.

Genes (6): FANCD2, BRIP1, TCEAL1, GAPDH, FANCB, BRCA2
Column: fonc-14-1402851.nxml-Table_1-Antigen

Paper: PMC11238040
